Source: Rummagene, which extracts columns of genes from supplementary tables. Genes are given as human symbols even where the study used another organism, and not in the table's order.

Genes (245): ABCA4, ABHD14A-ACY1, ADAM19, ADAMTS9, ADCY5, AHRR, AKAP1, ALDH3B1, ALPK3, AMIGO3, ANKRD49, ANKRD6, AOC1, AQP1, AQP3, ARHGEF10L, ARHGEF33, ARL4A, ARRB1, ATP2A1, ATP6V0A4, ATP6V1G2, BAMBI, BATF, BCAS1, BCL3, BDKRB2, BOC, BTG2, C2orf42, C8orf58, CA12, CBLB, CCDC33, CCDC91, CCNP, CD22, CD27, CD302, CEMIP, CIMIP2A, CLEC4A, CLMN, CNP, CNR1, COMTD1, CORO2A, COXFA4L3, CP, CREG2, CRISPLD2, CSF1, CYP24A1, CYP26A1, CYP26B1, DAPK2, DGLUCY, DHRS3, DKK1, DNAJC5G, DOCK8, DUSP4, EGR3, EHD4, ELF3, ENO2, EPAS1, EPB41L1, ETV5, EXOC3L4, EYS, FAM110A, FAM174B, FAM209A, FASN, FBN2, FGD3, FGD5, FOXA1, GABBR2, GDF15, GDPD5, GIPC2, GPR146, GPR37L1, GPRASP2, GPRC5A, GRAMD2A, HCAR1, HCAR2, HCAR3, HILPDA, HK2, HOGA1, HORMAD2, HOXA5, HOXA9, HOXB6, HOXC13, HOXD1, IDH1, IFTAP, IL20RB, KAZN, KDR, KLKB1, LCN2, LEKR1, LEPR, LIMS3, LMNTD1, LMTK1, LRRN2, LY75, LY75-CD302, LYSMD4, LYST, MAB21L4, MAG, MBLAC2, MBOAT1, MEGF9, MICAL2, MIDEAS, MLPH, MORN2, MPP2, MROH2A, MTUS1, MYADM, MYO18A, N4BP3, NAV1, NCOR2, NFKBIZ, NIPAL3, NPY5R, NR1I3, NRGN, NRIP1, NRL, NRP2, NTN4, ODAD3, P2RY2, PADI2, PADI3, PALD1, PALLD, PCDH9, PCDHA4, PCDHA8, PCED1B, PFKFB3, PGCKA1, PGR, PLA2G10, PLCD3, PLXNB3, PMEPA1, PPT2, PRKCD, PROSER2, PRSS22, PRSS27, PTGES, PTGS1, PTK2B, RAP1GAP, RAPGEF3, RASEF, RASL11A, RBM47, RET, RFX8, RGS16, RND1, RNF144B, RNF207, RNF214, S100P, SAMD12, SAMD14, SAT1, SCNN1A, SDC4, SEMA3B, SGPP1, SHROOM3, SLC16A5, SLC22A4, SLC22A5, SLC25A30, SLC26A2, SLC30A3, SLC35C1, SLC4A8, SMAD3, SMIM8, SOX9, SPATS2L, SPNS2, SPOCK2, ST3GAL1, ST3GAL4, STIM1, STRA6, SYT12, TAB1, TACC1, TBC1D22B, TCP10L, TET2, TFPI2, TGFBI, TGM2, THBS1, TINAGL1, TMEFF1, TMEM217, TMEM51, TMPRSS2, TMPRSS4, TNFAIP2, TNFRSF11B, TNFRSF1A, TNFSF15, TNS1, TOE1, TRAF4, TREX2, TRIM16, TRPV6, TSC22D3, TSKU, TSPAN1, TYMP, UBD, UGT1A6, USP20, VLDLR, ZMIZ1, ZNF20, ZNF565, ZNF710
Column: pone.0157290.s009.xls-MCF7-4hRA_vs_MCF7-0h-Ensembl_gene_id
Caption: experiments. For each cell line, a list of up- and down-regulated genes was generated (**S6 Table**)  List of the genes that are regulated by RA in MCF7 and BT474 cells.Ensembl IDs, gene names, descriptions and normalized expression values for transcripts that are induced or repressed by RA in the different cell lines are shown. The log2 change in expression and adjusted p value are also indicated.(XLS)  Click here for additional data file

Genes (243): ABCA4, ADAM19, ADAMTS9, ADCY5, AHRR, AKAP1, ALDH3B1, ALPK3, AMIGO3, ANKRD49, ANKRD6, AQP1, AQP3, ARHGEF10L, ARHGEF33, ARL4A, ARRB1, ATP2A1, ATP6V0A4, ATP6V1G2, BAMBI, BATF, BCAS1, BCL3, BDKRB2, BOC, BTG2, C2orf42, C8orf58, CA12, CBLB, CCDC33, CCDC7, CCDC91, CCNP, CD22, CD27, CD302, CEMIP, CIMIP2A, CLEC4A, CLMN, CNP, CNR1, COMTD1, CORO2A, COXFA4L3, CP, CREG2, CRISPLD2, CSF1, CYP24A1, CYP26A1, CYP26B1, DAPK2, DGLUCY, DHRS3, DKK1, DNAJC5G, DOCK8, DUSP4, EGR3, EHD4, ELF3, ENO2, EPAS1, EPB41L1, ETV5, EXOC3L4, EYS, FAM110A, FAM174B, FAM209A, FASN, FBN2, FGD3, FGD5, FOXA1, GABBR2, GDF15, GDPD5, GIPC2, GPR146, GPR37L1, GPRASP2, GPRC5A, GRAMD2A, HCAR1, HCAR2, HCAR3, HILPDA, HK2, HOGA1, HORMAD2, HOXA5, HOXA9, HOXB6, HOXC13, HOXD1, IDH1, IFTAP, IL20RB, KAZN, KDR, KLKB1, LCN2, LEPR, LMNTD1, LMTK1, LRRN2, LY75, LYSMD4, LYST, MAB21L4, MAG, MBLAC2, MBOAT1, MEGF9, MICAL2, MIDEAS, MLPH, MORN2, MPP2, MROH2A, MT1HL1, MTUS1, MYADM, MYO18A, N4BP3, NAV1, NCOR2, NFKBIZ, NIPAL3, NPY5R, NR1I3, NRGN, NRIP1, NRL, NRP2, NTN4, ODAD3, P2RY2, PADI2, PADI3, PALD1, PALLD, PCDH9, PCDHA4, PCDHA8, PCED1B, PFKFB3, PGCKA1, PGR, PLA2G10, PLCD3, PLXNB3, PMEPA1, PPT2, PRKCD, PROSER2, PRSS22, PRSS27, PTGES, PTGS1, PTK2B, RAP1GAP, RAPGEF3, RASEF, RASL11A, RBM47, RET, RFX8, RGS16, RND1, RNF144B, RNF207, RNF214, S100P, SAMD12, SAMD14, SAT1, SCNN1A, SDC4, SEMA3B, SGPP1, SHROOM3, SLC16A5, SLC22A4, SLC22A5, SLC25A30, SLC26A2, SLC30A3, SLC35C1, SLC4A8, SMAD3, SMIM8, SOX9, SPATS2L, SPNS2, SPOCK2, ST3GAL1, ST3GAL4, STIM1, STRA6, SYT12, TAB1, TACC1, TBC1D22B, TCP10L, TET2, TFPI2, TGFBI, TGM2, THBS1, TINAGL1, TMEFF1, TMEM217, TMEM51, TMPRSS2, TMPRSS4, TNFAIP2, TNFRSF11B, TNFRSF1A, TNFSF15, TNS1, TOE1, TRAF4, TREX2, TRIM16, TRIM6-TRIM34, TRPV6, TSC22D3, TSKU, TSPAN1, TYMP, UBD, UGT1A6, USP20, VLDLR, ZMIZ1, ZNF20, ZNF565, ZNF710
Column: pone.0157290.s009.xls-MCF7-4hRA_vs_MCF7-0h-Gene_name

Genes (165): ACKR2, ADA, ADCY5, ADGRF3, AHRR, AKAP7, ANKRD6, ARMCX5, ATP2A1, AVIL, B3GNT4, BAMBI, BDKRB2, BEST1, BOC, BTG2, C11orf52, C1QTNF9, C2CD4A, C4A, CA12, CAND2, CASTOR1, CCDC157, CCDC3, CCN3, CDH5, CDHR2, CDKL1, CDKL3, CIMAP1B, CNP, CNR1, CRYAB, CSDC2, CSMD3, CTSH, CYP26A1, DGKG, DHRS3, DIAPH3, DMAC2L, DNAH17, DTX4, EFNA4-EFNA3, ELF3, ENPP4, ENPP5, EPAS1, EYS, FAM114A2, FAM131B, FAM135B, FAM13C, FANCD2OS, FOXP3, GARIN5A, GJB7, GNB3, GPRASP2, GPRIN1, GRPR, GTPBP6, HOXB13, HOXD1, HTR2B, IL1RN, INSR, IRF1, KANK3, KAZN, KCNC1, KCNK3, KIF24, KLF3, KLKB1, KREMEN2, KRT4, KRTCAP3, LCN2, LFNG, LIMCH1, LMTK1, LRRC39, MAGEB17, MAP3K8, MBOAT1, MCMDC2, MED12L, MICAL2, MINDY4, MISP, MS4A14, MYCBP, MYLK4, MYO18A, NAV1, NFAM1, NPY1R, NPY5R, NRIP1, NRP2, NT5C3A, OBSCN, ONECUT2, PABIR3, PARM1, PDSS1, PGR, PGS1, PLBD1, PMM1, PRKCD, PTGES, PTGS1, RAP1GAP, RBM20, RESF1, RFESD, RHBDL2, RMDN2, RND3, RNF144B, S100A1, SAMD12, SAMD14, SCN8A, SEC31B, SERPINA3, SH3PXD2A, SHROOM1, SIX1, SLC22A5, SLC30A4, SLC4A8, SLC67A1, SLITRK6, SMIM8, SOX2, SOX7, SOX9, SPART, SRGAP3, ST3GAL4, STPG1, STRA6, SYCE1, SYTL2, TDRKH, TENM4, TGFBI, TMEM144, TMEM161B, TMEM200B, TMPRSS2, TMPRSS4, TNFRSF19, TSPAN7, TTC21A, TTC36, TZMP1, UCK1, USP2, USP50, WNK4
Column: pone.0157290.s009.xls-BT474_4hRA_vs_BT474-0h-Ensembl_gene_id

Genes (166): ADA, ADCY5, ADGRF3, AHRR, AKAP7, ANKRD6, ARHGAP23, ARMCX5, ATP2A1, AVIL, B3GNT4, BAMBI, BDKRB2, BEST1, BOC, BTG2, C11orf52, C1QTNF9, C2CD4A, C4A, CA12, CAND2, CASTOR1, CCDC157, CCDC163, CCDC3, CCDC39, CDH5, CDHR2, CDKL1, CDKL3, CIMAP1B, CNP, CNR1, CRYAB, CSDC2, CSMD3, CTSH, CYP26A1, DGKG, DHRS3, DIAPH3, DMAC2L, DNAH17, DTX4, ELF3, ENPP4, ENPP5, EPAS1, EYS, FAM114A2, FAM131B, FAM135B, FAM13C, FANCD2OS, FOXP3, GARIN5A, GJB7, GNB3, GPRASP2, GPRIN1, GRPR, GTPBP6, HOXB13, HOXD1, HTR2B, IL1RN, INSR, IRF1, KANK3, KAZN, KCNC1, KCNK3, KIF24, KLF3, KLKB1, KREMEN2, KRT4, KRTCAP3, LCN2, LFNG, LIMCH1, LMTK1, LRRC39, MAGEB17, MAP3K8, MBOAT1, MCMDC2, MED12L, MICAL2, MINDY4, MISP, MS4A14, MYCBP, MYLK4, MYO18A, NAV1, NFAM1, NPY1R, NPY5R, NRIP1, NRP2, NT5C3A, OBSCN, ONECUT2, PABIR3, PARM1, PDSS1, PGR, PGS1, PLBD1, PMM1, PRKCD, PTGES, PTGS1, RAP1GAP, RBM20, RESF1, RFESD, RHBDL2, RMDN2, RND3, RNF144B, S100A1, SAMD12, SAMD14, SCN8A, SEC31B, SERPINA3, SH3PXD2A, SHROOM1, SIX1, SLC22A5, SLC30A4, SLC4A8, SLC67A1, SLITRK6, SMIM8, SOX2, SOX7, SOX9, SPART, SPATA9, SRGAP3, ST3GAL4, STPG1, STRA6, SYCE1, SYTL2, TDRKH, TENM4, TGFBI, TMEM144, TMEM161B, TMEM200B, TMPRSS2, TMPRSS4, TNFRSF19, TSPAN7, TTC21A, TTC36, TZMP1, UCK1, USP2, USP50, WNK4
Column: pone.0157290.s009.xls-BT474_4hRA_vs_BT474-0h-Gene_name

Genes (199): ABCA4, ABHD14A-ACY1, ADAM19, ADAMTS9, AKAP1, ALDH3B1, ALPK3, AMIGO3, ANKRD49, AOC1, AQP1, AQP3, ARHGEF10L, ARHGEF33, ARL4A, ARRB1, ATP6V0A4, ATP6V1G2, BATF, BCAS1, BCL3, C2orf42, C8orf58, CBLB, CCDC33, CCDC91, CCNP, CD22, CD27, CD302, CEMIP, CIMIP2A, CLEC4A, CLMN, COMTD1, CORO2A, COXFA4L3, CP, CREG2, CRISPLD2, CSF1, CYP24A1, CYP26B1, DAPK2, DGLUCY, DKK1, DNAJC5G, DOCK8, DUSP4, EGR3, EHD4, ENO2, EPB41L1, ETV5, EXOC3L4, FAM110A, FAM174B, FAM209A, FASN, FBN2, FGD3, FGD5, FOXA1, GABBR2, GDF15, GDPD5, GIPC2, GPR146, GPR37L1, GPRC5A, GRAMD2A, HCAR1, HCAR2, HCAR3, HILPDA, HK2, HOGA1, HORMAD2, HOXA5, HOXA9, HOXB6, HOXC13, IDH1, IFTAP, IL20RB, KDR, LEKR1, LEPR, LIMS3, LMNTD1, LRRN2, LY75, LY75-CD302, LYSMD4, LYST, MAB21L4, MAG, MBLAC2, MEGF9, MIDEAS, MLPH, MORN2, MPP2, MROH2A, MTUS1, MYADM, N4BP3, NCOR2, NFKBIZ, NIPAL3, NR1I3, NRGN, NRL, NTN4, ODAD3, P2RY2, PADI2, PADI3, PALD1, PALLD, PCDH9, PCDHA4, PCDHA8, PCED1B, PFKFB3, PGCKA1, PLA2G10, PLCD3, PLXNB3, PMEPA1, PPT2, PROSER2, PRSS22, PRSS27, PTK2B, RAPGEF3, RASEF, RASL11A, RBM47, RET, RFX8, RGS16, RND1, RNF207, RNF214, S100P, SAT1, SCNN1A, SDC4, SEMA3B, SGPP1, SHROOM3, SLC16A5, SLC22A4, SLC25A30, SLC26A2, SLC30A3, SLC35C1, SMAD3, SPATS2L, SPNS2, SPOCK2, ST3GAL1, STIM1, SYT12, TAB1, TACC1, TBC1D22B, TCP10L, TET2, TFPI2, TGM2, THBS1, TINAGL1, TMEFF1, TMEM217, TMEM51, TNFAIP2, TNFRSF11B, TNFRSF1A, TNFSF15, TNS1, TOE1, TRAF4, TREX2, TRIM16, TRPV6, TSC22D3, TSKU, TSPAN1, TYMP, UBD, UGT1A6, USP20, VLDLR, ZMIZ1, ZNF20, ZNF565, ZNF710
Column: pone.0157290.s009.xls-venn_diagrams-Unnamed_1

Genes (197): ABCA4, ADAM19, ADAMTS9, AKAP1, ALDH3B1, ALPK3, AMIGO3, ANKRD49, AQP1, AQP3, ARHGEF10L, ARHGEF33, ARL4A, ARRB1, ATP6V0A4, ATP6V1G2, BATF, BCAS1, BCL3, C2orf42, C8orf58, CBLB, CCDC33, CCDC7, CCDC91, CCNP, CD22, CD27, CD302, CEMIP, CIMIP2A, CLEC4A, CLMN, COMTD1, CORO2A, COXFA4L3, CP, CREG2, CRISPLD2, CSF1, CYP24A1, CYP26B1, DAPK2, DGLUCY, DKK1, DNAJC5G, DOCK8, DUSP4, EGR3, EHD4, ENO2, EPB41L1, ETV5, EXOC3L4, FAM110A, FAM174B, FAM209A, FASN, FBN2, FGD3, FGD5, FOXA1, GABBR2, GDF15, GDPD5, GIPC2, GPR146, GPR37L1, GPRC5A, GRAMD2A, HCAR1, HCAR2, HCAR3, HILPDA, HK2, HOGA1, HORMAD2, HOXA5, HOXA9, HOXB6, HOXC13, IDH1, IFTAP, IL20RB, KDR, LEPR, LMNTD1, LRRN2, LY75, LYSMD4, LYST, MAB21L4, MAG, MBLAC2, MEGF9, MIDEAS, MLPH, MORN2, MPP2, MROH2A, MT1HL1, MTUS1, MYADM, N4BP3, NCOR2, NFKBIZ, NIPAL3, NR1I3, NRGN, NRL, NTN4, ODAD3, P2RY2, PADI2, PADI3, PALD1, PALLD, PCDH9, PCDHA4, PCDHA8, PCED1B, PFKFB3, PGCKA1, PLA2G10, PLCD3, PLXNB3, PMEPA1, PPT2, PROSER2, PRSS22, PRSS27, PTK2B, RAPGEF3, RASEF, RASL11A, RBM47, RET, RFX8, RGS16, RND1, RNF207, RNF214, S100P, SAT1, SCNN1A, SDC4, SEMA3B, SGPP1, SHROOM3, SLC16A5, SLC22A4, SLC25A30, SLC26A2, SLC30A3, SLC35C1, SMAD3, SPATS2L, SPNS2, SPOCK2, ST3GAL1, STIM1, SYT12, TAB1, TACC1, TBC1D22B, TCP10L, TET2, TFPI2, TGM2, THBS1, TINAGL1, TMEFF1, TMEM217, TMEM51, TNFAIP2, TNFRSF11B, TNFRSF1A, TNFSF15, TNS1, TOE1, TRAF4, TREX2, TRIM16, TRIM6-TRIM34, TRPV6, TSC22D3, TSKU, TSPAN1, TYMP, UBD, UGT1A6, USP20, VLDLR, ZMIZ1, ZNF20, ZNF565, ZNF710
Column: pone.0157290.s009.xls-venn_diagrams-Unnamed_2

Genes (119): ACKR2, ADA, ADGRF3, AKAP7, ARMCX5, AVIL, B3GNT4, BEST1, C11orf52, C1QTNF9, C2CD4A, C4A, CAND2, CASTOR1, CCDC157, CCDC3, CCN3, CDH5, CDHR2, CDKL1, CDKL3, CIMAP1B, CRYAB, CSDC2, CSMD3, CTSH, DGKG, DIAPH3, DMAC2L, DNAH17, DTX4, EFNA4-EFNA3, ENPP4, ENPP5, FAM114A2, FAM131B, FAM135B, FAM13C, FANCD2OS, FOXP3, GARIN5A, GJB7, GNB3, GPRIN1, GRPR, GTPBP6, HOXB13, HTR2B, IL1RN, INSR, IRF1, KANK3, KCNC1, KCNK3, KIF24, KLF3, KREMEN2, KRT4, KRTCAP3, LFNG, LIMCH1, LRRC39, MAGEB17, MAP3K8, MCMDC2, MED12L, MINDY4, MISP, MS4A14, MYCBP, MYLK4, NFAM1, NPY1R, NT5C3A, OBSCN, ONECUT2, PABIR3, PARM1, PDSS1, PGS1, PLBD1, PMM1, RBM20, RESF1, RFESD, RHBDL2, RMDN2, RND3, S100A1, SCN8A, SEC31B, SERPINA3, SH3PXD2A, SHROOM1, SIX1, SLC30A4, SLC67A1, SLITRK6, SOX2, SOX7, SPART, SRGAP3, STPG1, SYCE1, SYTL2, TDRKH, TENM4, TMEM144, TMEM161B, TMEM200B, TNFRSF19, TSPAN7, TTC21A, TTC36, TZMP1, UCK1, USP2, USP50, WNK4
Column: pone.0157290.s009.xls-venn_diagrams-Unnamed_7

Genes (122): ADA, ADGRF3, AKAP7, ARHGAP23, ARMCX5, AVIL, B3GNT4, BEST1, C11orf52, C1QTNF9, C2CD4A, C4A, CAND2, CASTOR1, CCDC157, CCDC163, CCDC3, CCDC39, CDH5, CDHR2, CDKL1, CDKL3, CIMAP1B, CRYAB, CSDC2, CSMD3, CTSH, DGKG, DIAPH3, DMAC2L, DNAH17, DTX4, ENPP4, ENPP5, FAM114A2, FAM131B, FAM135B, FAM13C, FANCD2OS, FOXP3, GARIN5A, GJB7, GNB3, GPRIN1, GRPR, GTPBP6, HOXB13, HTR2B, IL1RN, INSR, IRF1, KANK3, KCNC1, KCNK3, KIF24, KLF3, KREMEN2, KRT4, KRTCAP3, LFNG, LIMCH1, LRRC39, MAGEB17, MAP3K8, MCMDC2, MED12L, MICAL2, MINDY4, MISP, MS4A14, MYCBP, MYLK4, MYO18A, NFAM1, NPY1R, NT5C3A, OBSCN, ONECUT2, PABIR3, PARM1, PDSS1, PGS1, PLBD1, PMM1, RBM20, RESF1, RFESD, RHBDL2, RMDN2, RND3, S100A1, SCN8A, SEC31B, SERPINA3, SH3PXD2A, SHROOM1, SIX1, SLC30A4, SLC67A1, SLITRK6, SOX2, SOX7, SPART, SPATA9, SRGAP3, STPG1, SYCE1, SYTL2, TDRKH, TENM4, TMEM144, TMEM161B, TMEM200B, TNFRSF19, TSPAN7, TTC21A, TTC36, TZMP1, UCK1, USP2, USP50, WNK4
Column: pone.0157290.s009.xls-venn_diagrams-Unnamed_8

Genes (46): ADCY5, AHRR, ANKRD6, ATP2A1, BAMBI, BDKRB2, BOC, BTG2, CA12, CNP, CNR1, CYP26A1, DHRS3, ELF3, EPAS1, EYS, GPRASP2, HOXD1, KAZN, KLKB1, LCN2, LMTK1, MBOAT1, MICAL2, MYO18A, NAV1, NPY5R, NRIP1, NRP2, PGR, PRKCD, PTGES, PTGS1, RAP1GAP, RNF144B, SAMD12, SAMD14, SLC22A5, SLC4A8, SMIM8, SOX9, ST3GAL4, STRA6, TGFBI, TMPRSS2, TMPRSS4
Column: pone.0157290.s009.xls-venn_diagrams-Unnamed_13; pone.0157290.s009.xls-venn_diagrams-Unnamed_14

Paper: PMC4928811
